Paper: PMC12377509 (part 1 of 2)
Source: Rummagene, which extracts columns of genes from supplementary tables. Genes are given as human symbols even where the study used another organism, and not in the table's order.

Column: media-1.csv--Unnamed_0
Genes (2204): AAMP, AASS, ABCF1, ABI2, ABRACL, ACAA2, ACLY, ACOT13, ACSL3, ACTB, ACTG1, ACTN1, ACTN4, ACTR2, ACVR2B, ADAR, ADARB1, ADD1, ADD3, ADGRL2, ADH5, ADISSP, ADM, ADRM1, ADSL, ADSS2, AFDN, AFG3L2, AGO1, AGO2, AGPAT1, AGPAT5, AGTRAP, AHCY, AHCYL1, AHDC1, AHSA1, AIDA, AIF1L, AIG1, AIMP2, AK4, AKAP1, AKAP12, AKAP13, AKAP9, AKIRIN1, AKR1A1, ALCAM, ALDH3A2, ALDH7A1, ALDH9A1, ALG3, ALG8, ALKBH7, ALPL, AMD1, ANKRD11, ANKRD12, ANO10, ANP32B, ANXA1, ANXA2, ANXA5, ANXA7, AP1M2, AP1S1, AP1S2, AP2A2, AP2B1, AP2M1, AP2S1, AP3D1, AP3S1, APEH, APEX1, APH1A, APLP2, APOC1, APOE, APP, APRT, ARF3, ARF5, ARF6, ARFGEF1, ARFIP2, ARG2, ARGLU1, ARHGAP29, ARHGDIA, ARID1A, ARID1B, ARID3A, ARID3B, ARL2, ARL4A, ARL4C, ARL6IP1, ARL6IP5, ARLN, ARMC10, ARMCX2, ARMCX3, ARMCX6, ARPC1B, ARPC2, ARPC5, ASAH1, ASCC3, ASF1A, ASPH, ASPM, ASRGL1, ASXL1, ATAD5, ATF7IP, ATG101, ATG12, ATG3, ATG5, ATIC, ATOX1, ATP1A1, ATP1A2, ATP1B1, ATP1B3, ATP2A2, ATP2B1, ATP5F1E, ATP5MC1, ATP5MC2, ATP5ME, ATP5MF, ATP5MK, ATP5PD, ATP6AP2, ATP6V0B, ATP6V0C, ATP6V0D1, ATP6V0E1, ATP6V1E1, ATRAID, ATRX, ATXN7L3B, AURKA, AURKAIP1, AUTS2, AVEN, AZIN1, B2M, B3GAT3, B3GNT2, B4GALT5, BAALC, BABAM1, BACC1, BAD, BASP1, BAX, BAZ2B, BBX, BCAP29, BCAP31, BCAT1, BCCIP, BCL11A, BCL2L12, BCL7A, BCL7C, BEX1, BEX2, BFAR, BGN, BID, BIRC5, BLVRB, BMP4, BMP7, BMS1, BNIP3L, BOC, BOD1L1, BOLA2, BOLA3, BOP1, BPTF, BRCA1, BRD3, BRIX1, BRMS1, BSG, BST2, BTBD7, BTF3L4, BTG1, BTG3, BUB1, BZW1, BZW2, C11orf58, C12orf43, C14orf119, C18orf32, C1GALT1, C1QBP, C1orf21, C1orf52, C22orf39, C6orf62, C8orf33, C9orf78, CA11, CA14, CAAP1, CACHD1, CACUL1, CACYBP, CADM1, CALD1, CALM1, CALR, CALR3, CALU, CAMK2N1, CAMLG, CANX, CAP1, CAPNS1, CAPZB, CARHSP1, CASP3, CAST, CBL, CBX3, CBY1, CCAR1, CCDC124, CCDC127, CCDC14, CCDC141, CCDC160, CCDC167, CCDC25, CCDC47, CCDC59, CCDC6, CCDC85B, CCDC88A, CCL14, CCN2, CCNB1, CCNC, CCND1, CCND2, CCNE1, CCNG2, CCNI, CCNY, CCS, CCT3, CCT5, CCT6A, CCT7, CCZ1, CD151, CD164, CD24, CD2AP, CD2BP2, CD320, CD46, CD59, CD63, CD81, CD9, CD99, CDC123, CDC20, CDC26, CDC37, CDC42, CDC42EP5, CDC42SE1, CDCA7, CDCA7L, CDCA8, CDH1, CDH11, CDH12, CDH2, CDH22, CDH6, CDK1, CDK12, CDK2AP2, CDK5RAP2, CDK6, CDV3, CDYL, CEBPZ, CECR2, CELF1, CEMIP2, CENPA, CENPE, CENPF, CENPK, CENPS, CENPV, CEP350, CEP78, CERT1, CETN3, CFAP298, CFDP1, CFL1, CHCHD10, CHCHD2, CHCHD3, CHD2, CHD7, CHD9, CHLSN, CHML, CHMP1B, CHMP2A, CHMP2B, CHMP4A, CHMP4B, CIB2, CIRBP, CITED2, CKAP2, CKAP4, CKB, CLDN10, CLDN3, CLDN4, CLDN6, CLDN7, CLIC1, CLIC4, CLPP, CLSTN1, CLTB, CLTC, CLU, CMAS, CMSS1, CMTM3, CMTM6, CMTM7, CNDP2, CNGA3, CNIH1, CNIH2, CNIH4, CNN2, CNOT1, CNOT11, CNTFR, CNTNAP2, COA4, COL18A1, COL1A2, COL2A1, COL4A1, COL4A2, COLEC12, COMMD10, COMMD5, COMMD6, COMMD7, COPA, COPE, COPS2, COPS9, CORO1B, COTL1, COX17, COX7A2, COX7A2L, CPE, CPNE3, CPVL, CRABP1, CRABP2, CREB1, CRIPTO, CRLS1, CRMP1, CRTAP, CSE1L, CSNK1D, CSNK1E, CSNK2A2, CSNK2B, CSRP2, CST3, CSTB, CTBP2, CTDNEP1, CTDSPL, CTDSPL2, CTNNA1, CTNNB1, CTNNBIP1, CTNNBL1, CTNND1, CTSC, CTSD, CTSV, CTTN, CTTNBP2, CTXN1, CUL3, CUL4A, CUX1, CWC15, CXADR, CXCL14, CXXC5, CYB5A, CYB5R3, CYBA, CYCS, CYP2E1, CYP2S1, DAAM1, DACH1, DAG1, DAP, DAXX, DAZAP1, DBF4, DBI, DBN1, DBNL, DCAF13, DCBLD2, DCP2, DCPH1, DCTN3, DCTPP1, DCUN1D5, DDA1, DDAH2, DDIT4, DDOST, DDRGK1, DDT, DDX1, DDX10, DDX18, DDX21, DDX24, DDX27, DDX39A, DDX3Y, DDX46, DDX54, DDX6, DEF8, DENND10, DENR, DERA, DERL2, DESI1, DESI2, DFFA, DHCR24, DHRS7, DHX33, DHX40, DHX9, DIAPH1, DICER1, DKC1, DLGAP4, DLGAP5, DLK1, DLX5, DMAC1, DMKN, DMRTA1, DNAJA1, DNAJA2, DNAJB11, DNAJC1, DNAJC10, DNAJC2, DNAJC21, DNAJC3, DNMT1, DNMT3A, DNMT3B, DNPH1, DPM1, DPM3, DPPA4, DPYSL2, DPYSL3, DRAXIN, DRG1, DSC2, DSCC1, DSG2, DSP, DST, DSTN, DTYMK, DUSP23, DUSP6, DYNC1H1, DYNC1I2, DYNC2I1, DYNLL2, DYNLT2B, EBNA1BP2, EBP, EBPL, ECH1, ECI2, EEA1, EEF2, EFNA5, EFNB2, EFTUD2, EGLN2, EI24, EID1, EIF1AX, EIF1B, EIF2AK1, EIF2AK4, EIF2B3, EIF2B4, EIF2S1, EIF2S2, EIF2S3, EIF3A, EIF3B, EIF3D, EIF3G, EIF3I, EIF3J, EIF3K, EIF4A1, EIF4A2, EIF4B, EIF4E2, EIF4EBP1, EIF4G3, EIF4H, EIF5A, EIF5B, EIF6, ELK3, ELOA, ELOC, ELOF1, ELP2, EMC10, EMC7, EMC8, EMC9, EMD, EMG1, EML4, EMP2, EMX2, ENC1, ENO1, ENOPH1, ENSA, EP300, EPB41L2, EPCAM, EPHA4, EPHA7, EPN1, EPN2, EPRS1, ERBB2, ERG28, ERGIC2, ERGIC3, ERI3, ERICH1, ERLEC1, ERP29, ESD, ESF1, ESRP1, ETF1, ETFA, ETS2, ETV4, EVA1B, EXOC5, EXOSC1, EXOSC3, EXOSC4, EXOSC5, EXOSC6, EZR, F11R, FAAP20, FABP5, FABP7, FADS1, FAF2, FAM107B, FAM120AOS, FAM162A, FAM174C, FAM216A, FAM234A, FAM32A, FANCI, FARP1, FARSA, FARSB, FASTKD4, FAT1, FBL, FBLN1, FBN2, FCF1, FDFT1, FDX1, FERMT2, FEZ1, FEZ2, FGF2, FGFBP3, FGFR1, FHL3, FIBP, FIGN, FJX1, FKBP1A, FKBP1B, FKBP4, FKBP8, FLAD1, FLNA, FMC1, FMR1, FN1, FNBP1L, FOXH1, FOXN3, FOXP1, FRA10AC1, FRAT2, FREM2, FRG1, FRMD4A, FRZB, FSAF1, FSCN1, FST, FSTL1, FTH1, FTL, FTSJ3, FUNDC2, FXYD5, FXYD6, FZD2, FZD3, FZD7, G3BP1, G3BP2, G6PC3, GABARAP, GABARAPL2, GABRB3, GADD45A, GADD45GIP1, GAL, GALNT1, GALNT7, GAMT, GANAB, GAP43, GAPDH, GAR1, GARS1, GATAD1, GDE1, GDI2, GET3, GFER, GFUS, GGH, GID8, GIGYF2, GJA1, GJC1, GJC2, GJD3, GLG1, GLI3, GLRX2, GLUL, GMFB, GMNN, GMPR2, GNAI2, GNAS, GNB2, GNG10, GNG11, GNG4, GNL3, GNL3L, GNPDA1, GNPNAT1, GOLGA2, GOLGA4, GOLGB1, GOLIM4, GOLM1, GOLPH3, GOPC, GORASP2, GOT2, GPAA1, GPANK1, GPATCH4, GPBP1, GPC3, GPC4, GPI, GPM6B, GPX8, GRB2, GRN, GRPEL1, GRSF1, GRWD1, GSN, GSPT1, GSPT2, GSTK1, GSTO1, GSTP1, GSTZ1, GTF2F1, GTF2I, GTF3A, GTF3C6, GTPBP4, GTSE1, GUK1, GULP1, GYPC, H1-10, H1-3, H1-4, H2AJ, HACD3, HADH, HAPLN1, HAUS4, HAX1, HCCS, HCFC1R1, HDAC1, HDAC11, HDDC2, HDGF, HDGFL2, HDHD5, HDLBP, HEATR1, HEBP2, HECTD1, HES1, HES4, HES5, HIGD2A, HIKESHI, HIP1, HJURP, HLA-A, HLA-C, HLTF, HM13, HMGA1, HMGA2, HMGCR, HMGCS1, HMGN1, HMGN5, HMOX2, HNRNPA2B1, HNRNPAB, HNRNPF, HNRNPH1, HNRNPM, HOMER1, HOMER3, HOOK2, HP1BP3, HPRT1, HRAS, HSD17B4, HSP90AA1, HSP90B1, HSPA4, HSPA5, HSPA8, HSPA9, HSPB1, HSPD1, HSPE1, HTATSF1, HUWE1, HYAL2, HYOU1, IARS1, IARS2, ICE1, ICMT, ID1, ID2, ID3, ID4, IDH1, IDH3B, IER2, IER3, IER5L, IFITM2, IFITM3, IFRD2, IFT20, IFT22, IFT25, IFT57, IGDCC3, IGF2BP1, IGF2BP3, IGF2R, IGFBP2, IGFBP4, IGFBP5, IGFBPL1, IKBIP, ILK, IMMP1L, IMP3, IMP4, IMPA1, IMPA2, INKA1, INO80C, INO80E, INPP5F, IP6K2, IPO5, IQGAP1, IQGAP2, IRF3, IRX2, IRX3, ISCA1, ISOC2, IST1, ISYNA1, ITGA6, ITGAE, ITGB1, ITGB1BP1, ITGB3BP, ITM2B, ITM2C, ITPA, ITSN1, IVD, JADE1, JARID2, JMJD1C, JTB, JUND, JUP, KARS1, KAT7, KATNBL1, KCMF1, KCNQ2, KDELR1, KDELR2, KDM3B, KDM5B, KHDRBS3, KIAA1217, KIF11, KIF15, KIF1B, KIF20B, KIF21A, KIF4A, KIF5B, KIF5C, KLHDC3, KLHL23, KLHL7, KLK10, KMT2A, KMT2E, KPNA6, KRAS, KRT10, KRT18, KRT19, KRT8, KRT81, KRTCAP2, KTN1, KXD1, L1TD1, LAGE3, LAMP1, LAMTOR1, LAMTOR2, LAP3, LAPTM4A, LAPTM4B, LARP1, LARP7, LAS1L, LBR, LCMT1, LDHA, LEO1, LEPROT, LIG1, LIMA1, LIMS1, LIN28A, LIN28B, LITAF, LIX1, LLPH, LMAN1, LMAN2, LMNA, LMO4, LRPAP1, LRRC59, LRRFIP1, LRRFIP2, LRRN1, LSG1, LSM1, LSM10, LSM12, LSR, LTAP1, LUM, LUZP1, LY6E, LYAR, LYN, LYPLA1, LYPLA2, LYRM2, LZIC, M6PR, MACF1, MACROH2A1, MAD2L2, MAEA, MAGED1, MAGED2, MAGI1, MAGOHB, MAK16, MAL2, MALSU1, MAN2A1, MAP1B, MAP2, MAP2K2, MAP7D3, MAPK6, MARCHF6, MARCKS, MARCKSL1, MBD2, MCL1, MCM10, MCM3, MCM5, MCM6, MCM7, MCTS1, MDFI, MDH1, MDH2, MDK, MDM4, MDN1, ME2, MEA1, MECOM, MED13L, MED21, MED4, MEF2C, MEIS2, MESD, MEST, METAP1, METAP2, METRN, METRNL, METTL2A, METTL9, MEX3A, MFAP2, MFGE8, MFHAS1, MGME1, MGST1, MGST3, MIA, MIA3, MICOS10, MICOS13, MID1IP1, MIDN, MIEN1, MIF, MIS18BP1, MKI67, MKNK2, MKRN1, MLEC, MLF2, MLLT11, MMADHC, MMD, MMP24OS, MNAT1, MND1, MPC2, MPDU1, MPG, MPHOSPH6, MPST, MPZL1, MRPL1, MRPL10, MRPL11, MRPL12, MRPL15, MRPL16, MRPL17, MRPL18, MRPL20, MRPL21, MRPL28, MRPL3, MRPL32, MRPL34, MRPL37, MRPL4, MRPL40, MRPL41, MRPL42, MRPL44, MRPL45, MRPL50, MRPL52, MRPL54, MRPL55, MRPS12, MRPS15, MRPS16, MRPS17, MRPS18A, MRPS21, MRPS30, MRPS34, MRPS6, MRPS7, MRTO4, MSH2, MSI2, MSMO1, MSN, MSRB2, MSX1, MT-ATP6, MT-ATP8, MT-CO1, MT-ND1, MT-ND3, MT-ND4, MT-ND4L, MT-ND5, MT-ND6, MT1X, MT2A, MTA3, MTCH1, MTDH, MTF2, MTFP1, MTHFD1, MTHFD1L, MTHFD2, MTHFS, MTIF2, MTLN, MTX1, MUSTN1, MVB12A, MXD4, MYBL2, MYCBP, MYCN, MYDGF, MYEF2, MYH10, MYH9, MYL12A, MYL12B, MYL6, MYL9, MYO10, MYO6, MZT2A, MZT2B, N4BP2, N4BP2L2, NAA10, NAA35, NAA38, NAA50, NACC1, NAGK, NAMPT, NANOG, NANS, NARF, NARS1, NAT14, NAV1, NAV2, NAXE, NCAPG, NCBP2, NCBP3, NCKAP1, NDFIP1, NDUFA10, NDUFA11, NDUFA12, NDUFA9, NDUFAF2, NDUFAF3, NDUFAF4, NDUFAF8, NDUFB10, NDUFB2, NDUFB3, NDUFB5, NDUFB6, NDUFB8, NDUFB9, NDUFS5, NDUFS7, NDUFV2, NDUFV3, NECTIN2, NECTIN3, NEFM, NELFE, NENF, NES, NETO2, NFATC2IP, NFE2L1, NFE2L2, NFYB, NHERF1, NHP2, NICOL1, NIFK, NIP7, NIPA2, NIPBL, NIPSNAP1, NKTR, NLN, NME1, NME2, NME3, NME4, NMRK2, NMT1, NNAT, NOB1, NOC2L, NOC3L, NOL11, NOL12, NOL7, NOLC1, NOP10, NOP16, NOP56, NOP58, NOVA1, NPC2, NPEPPS, NPM1, NPM3, NQO1, NQO2, NR2F1, NR2F2, NR2F6, NR6A1, NRBF2, NRBP1, NRDC, NREP, NRIP1, NRP2, NSA2, NSD1, NSD2, NSRP1, NSUN5, NT5DC1, NT5DC2, NTHL1, NTMT1, NTS, NUB1, NUBP1, NUCB1, NUCB2, NUCLEOLIN, NUDC, NUDT14, NUDT16L1, NUDT21, NUFIP2, NUMA1, NUP37, NUP54, NUP85, NUTF2, NXN, NXT1, OAT, OAZ1, OAZ2, OCIAD1, OCIAD2, ODC1, ODF2L, OGA, OLFM2, OLFML3, OR2H2, ORMDL1, ORMDL2, OS9, OSBPL11, OSBPL9, OST4, OSTC, OTX2, OXA1L, P4HA1, P4HB, PA2G4, PAAF1, PABPC4, PAFAH1B2, PAFAH1B3, PAGR1, PAICS, PAK1, PAK1IP1, PALLD, PALM2AKAP2, PAM16, PAPSS1, PARK7, PARL, PARP1, PAWR, PAX3, PAX6, PAXX, PBK, PBX1, PCBD1, PCBP4, PCDH7, PCDHGA12, PCM1, PCMT1, PCNA, PDAP1, PDCD11, PDCD2, PDCD4, PDCD5, PDGFA, PDHA1, PDHB, PDIA3, PDIA4, PDIA6, PDLIM1, PDLIM7, PDPN, PDXDC1, PDXK, PEG10, PELP1, PEPD, PERP, PES1, PET100, PFDN1, PFDN2, PFKL, PFN1, PFN2, PGAM1, PGAP2, PGK1, PGRMC1, PHACTR2, PHACTR4, PHAX, PHB1, PHB2, PHC1, PHF3, PHGDH, PHIP, PHLDA1, PIAS1, PIGF, PIH1D1, PIK3C2A, PIK3R1, PIMREG, PINX1, PITHD1, PITPNA, PITPNB, PKDCC, PKIB, PKIG, PKM, PKN2, PLA2G12A, PLAAT3, PLAGL1, PLD3, PLEKHA5, PLEKHB2, PLEKHO1, PLIN2, PLIN3, PLK1, PLK2, PLPP5, PLPPR3, PLS3, PLTP, PMAIP1, PMF1, PNISR, PNO1, PNP, PNRC1, PODXL, POGZ, POLE3, POLE4, POLR1D, POLR1F, POLR1G, POLR2C, POLR2D, POLR2F, POLR2H, POLR2J3, POLR2L, POLR3G, POLR3K, POMP, PON2, POP7, POR, POU2F1, POU3F2, POU5F1, PPAT, PPDPF, PPIB, PPIH, PPM1B, PPME1, PPP1CC, PPP1R12A, PPP1R14B, PPP1R1A, PPP1R35, PPP2R2B, PPP2R5E, PPP3CA, PPT1, PRDX1, PRDX2, PRDX3, PRDX4, PRELID1, PREPL, PRIM1, PRKAR2A, PRKAR2B, PRKCI, PRKCSH, PRKDC, PRMT2, PRMT5, PRPF19, PRPS1, PRR11, PRR13, PRR14L, PRRC2B, PRRX2, PRSS23, PRSS8, PRTG, PRXL2A, PSAP, PSENEN, PSIP1, PSMA2, PSMA3, PSMA5, PSMA7, PSMB1, PSMB10, PSMB4, PSMB5, PSMC1, PSMC3, PSMC3IP, PSMC4, PSMD11, PSMD14, PSMD2, PSMD3, PSMD9, PSME1, PSME3, PSMG1, PSMG4, PTBP1, PTBP3, PTGES2, PTGR1, PTK7, PTN, PTP4A2, PTPN1, PTPN11, PTPN12, PTPN13, PTPN2, PTPRA, PTPRF, PTPRZ1, PTRH2, PTRHD1, PTTG1IP, PTX3, PUM3, PUS7, PWP1, PWWP3A, QKI, QPRT, QSER1, RAB11FIP1, RAB13, RAB25, RAB34, RAB3C, RAB4A, RAB5C, RAB5IF, RAB7A, RAB8B, RABAC1, RABGAP1L, RAC3, RAD21, RAD23B, RAD50, RALA, RANBP1, RANBP2, RANGAP1, RAP2B, RARRES2, RARS1, RASSF8, RB1CC1, RBBP4, RBBP8, RBFOX2, RBM14, RBM15B, RBM4, RBM42, RBM5, RBM6, RBM7, RBM8A, RBMS1, RBMX, RBP1, RBPJ, RBPMS, RBPMS2, RCC2, RCN1, RCN2, RDH11, RDX, REEP5, RER1, RERE, REST, REXO2, REXO4, RFC3, RFX1, RFX4, RFXANK, RGS10, RHAG, RHEB, RHOB, RHOC, RHOU, RIDA, RIF1, RIOK3, RMI2, RMP24, RNASEH1, RND2, RND3, RNF114, RNF115, RNF130, RNF145, RNF167, RNH1, ROCK1, RP9, RPA1, RPAP3, RPF1, RPF2, RPL22L1, RPL26L1, RPL27A, RPL31, RPL35, RPL36, RPL39L, RPL8, RPN1, RPN2, RPS17, RPS18, RPS19BP1, RPS20, RPS26, RPS27L, RPSA, RRAS2, RRBP1, RRM2, RRP1, RRP15, RRP1B, RRP36, RRP7A, RRP9, RRS1, RSF1, RSL1D1, RSRC1, RTCA, RTKN2, RTL8A, RTL8C, RTN3, RTN4, RTRAF, RUVBL1, RUVBL2, RYBP, S100A10, S100A11, S100A13, S100A4, SAAL1, SAC3D1, SAFB2, SALL4, SAMD1, SAMD11, SAMM50, SAP30BP, SARAF, SAT1, SAT2, SAV1, SBDS, SBNO1, SCG3, SCO1, SCP2, SDC2, SDF2L1, SDHB, SDHD, SEC11A, SEC11C, SEC13, SEC14L1, SEC62, SEC63, SELENOK, SELENOP, SELENOS, SELENOT, SELENOW, SEMA3E, SEMA6A, SEPHS1, SEPHS2, SEPTIN11, SEPTIN7, SEPTIN9, SERINC1, SERP1, SERPINE2, SERPINH1, SESN3, SET, SETD2, SETD5, SEZ6L2, SF1, SFRP1, SFRP2, SFT2D1, SH3BGRL, SH3BGRL3, SH3GLB1, SHANK3, SHC1, SHISA5, SHPRH, SHTN1, SINHCAF, SIX3, SKIL, SKP2, SLBP, SLC16A1, SLC16A11, SLC16A12, SLC1A5, SLC25A1, SLC25A13, SLC25A24, SLC25A26, SLC25A37, SLC25A39, SLC25A4, SLC25A5, SLC27A5, SLC29A1, SLC2A1, SLC2A11, SLC2A3, SLC2A4RG, SLC38A1, SLC38A11, SLC38A12, SLC38A2, SLC39A1, SLC39A10, SLC39A11, SLC39A7, SLC3A2, SLC44A1, SLC44A2, SLC5A3, SLC75A1, SLC7A8, SLIRP, SLX9, SMAD2, SMAGP, SMC1A, SMDT1, SMG6, SMIM7, SMS, SNAP23, SND1, SNRNP27, SNRPD1, SNRPD2, SNRPG, SNRPN, SNX3, SNX5, SOCS2, SOX11, SOX12, SOX2, SOX21, SOX3, SOX4, SOX9, SP3, SPAG16, SPARC, SPATC1L, SPATS2L, SPC25, SPCS2, SPCS3, SPDL1, SPG21, SPIN1, SPINT1, SPINT2, SPRY1, SPRY2, SPTAN1, SPTBN1, SQLE, SQSTM1, SRGAP3, SRI, SRM, SRP68, SRP9, SRPRB, SRRM2, SRSF5, SS18L2, SSB, SSBP1, SSBP2, SSBP4, SSNA1, SSR1, SSR2, SSR3, SSR4, SSU72, ST13, STARD7, STAT3, STAU2, STIP1, STK24, STK26, STMN1, STMP1, STOM, STRBP, STT3B, STX16, SUCLG1, SUCO, SUDS3, SUGP2, SULF1, SUMO1, SUMO3, SUPT5H, SUPT6H, SURF1, SURF2, SURF4, SURF6, SVBP, SVIP, SYNC, SYNCRIP, SYNE2, SYPL1, SYT1, TACC3, TADA3, TAF11, TAF9, TAGLN, TAGLN2, TALDO1, TAOK1, TARS1, TARS2, TAX1BP1, TAX1BP3, TBC1D1, TBCA, TBL1XR1, TBX3, TCAF1, TCEA1, TCEA2, TCEAL3, TCEAL8, TCEAL9, TCF12, TCF3, TCF4, TCF7L1, TCF7L2, TCOF1, TCP1, TCP11, TDG, TEAD1, TECR, TERF1, TES, TET1, TEX10, TFAM, TFAP2A, TFAP2B, TFDP2, TFPI, TFRC, TGFBR1, TGIF1, TGIF2, TGOLN2, TGS1, THOC1, THOC3, THOC6, THOC7, THY1, THYN1, TIMCC, TIMELESS, TIMM10, TIMM13, TIMM22, TIMM44, TIMM50, TIMM8A, TIMP1, TJP1, TK1, TKT, TLE1, TLE4, TLE5, TLN1, TM2D2, TM7SF2, TM9SF2, TM9SF3, TMA16, TMA7, TMBIM6, TMCO1, TMED10, TMED2, TMED3, TMED4, TMED9, TMEFF1, TMEM106C, TMEM123, TMEM126B, TMEM134, TMEM141, TMEM147, TMEM165, TMEM167A, TMEM179B, TMEM183A, TMEM205, TMEM208, TMEM223, TMEM230, TMEM237, TMEM248, TMEM258, TMEM33, TMEM38B, TMEM41B, TMEM50A, TMEM54, TMEM59, TMEM9, TMOD3, TMSB10, TMSB15A, TMSB4X, TMX1, TMX2, TNFRSF12A, TNKS2, TNNT1, TNPO1, TNPO3, TNRC6A, TNRC6B, TOMM20, TOMM22, TOMM40, TOMM5, TOMM6, TOMM7, TOP2A, TOPBP1, TOPORS, TOX3, TOX4, TP53, TP53I3, TP53RK, TPBG, TPD52L2, TPI1, TPM1, TPM2, TPM3, TPM4, TPP2, TPR, TRAF4, TRAF7, TRAM1, TRAP1, TRAPPC1, TRAPPC2L, TRAPPC3, TRAPPC5, TRAPPC6A, TRIAP1, TRIM13, TRIM24, TRIM28, TRIM33, TRIM44, TRIM59, TRIM71, TRIOBP, TRIP6, TRIR, TRMT6, TSC22D1, TSEN34, TSFM, TSLIG2, TSLIG3A, TSPAN18, TSPAN3, TSPAN31, TSPAN32, TSPAN4, TSPAN5, TSPAN6, TSPYL4, TSR1, TSR2, TSSC4, TSTD1, TTC3, TTC31, TTF1, TTF2, TTYH1, TUBA1A, TUBA1C, TUBB2A, TUBB2B, TUBB3, TUBB4B, TUBG1, TUFM, TUG1, TUSC2, TUSC3, TUT4, TWIST1, TXLNG, TXN, TXNDC12, TXNDC17, TXNL4A, TYMS, U2AF2, UBAP2, UBE2A, UBE2B, UBE2C, UBE2D1, UBE2D2, UBE2E1, UBE2E2, UBE2E3, UBE2G1, UBE2H, UBE2K, UBE2L6, UBE2M, UBE2N, UBE2S, UBE2Z, UBLCP1, UBR5, UBXN4, UBXN7, UCHL1, UCHL3, UCHL5, UCK2, UFC1, UFM1, UGP2, UNC119, UNG, UPF2, UPP1, UQCC2, UQCC3, UQCC5, UQCR11, UQCRFS1, UQCRH, UQCRQ, UROS, USB1, USF2, USO1, USP28, USP34, USP44, USP47, USP7, USP9X, UTP11, UTP18, UTP20, UTP6, UTRN, UXS1, VAMP8, VASP, VAT1, VCAN, VCF1, VCL, VDAC1, VDAC2, VGLL4, VIM, VKORC1, VKORC1L1, VMA21, VMP1, VPS25, VPS28, VPS35, VPS4B, VPS51, VRTN, WASF2, WASF3, WBP1, WBP11, WDFY1, WDFY2, WDR1, WDR11, WDR12, WDR18, WDR3, WDR43, WDR45B, WDR46, WDR54, WDR70, WDR74, WDR75, WDR77, WDR83OS, WEE1, WFDC2, WIPI2, WLS, WNK1, WNK3, WNT4, WSB1, WWC2, XBP1, XPNPEP2, XPOT, XTBD1, YAP1, YARS1, YARS2, YBX1, YBX3, YES1, YIF1A, YIF1B, YIPF3, YIPF6, YWHAB, YWHAH, ZBED11, ZBTB16, ZBTB44, ZC3H13, ZC3H15, ZC3H8, ZCCHC10, ZCCHC17, ZDHHC12, ZDHHC16, ZDHHC3, ZEB2, ZFAND6, ZFHX3, ZFHX4, ZFP36L1, ZFP36L2, ZFP42, ZFTRAF1, ZFYVE21, ZIC1, ZIC2, ZMPSTE24, ZMYND8, ZNF121, ZNF146, ZNF217, ZNF219, ZNF22, ZNF281, ZNF292, ZNF358, ZNF428, ZNF462, ZNF503, ZNF521, ZNF581, ZNF593, ZNF608, ZNF622, ZNF638, ZNF714, ZNF770, ZNF814, ZNHIT1, ZNHIT6, ZNRD2, ZNRF1, ZPR1, ZSCAN10, ZWILCH, ZYX
